Paper: PMC2064912
Source: Rummagene, which extracts columns of genes from supplementary tables. Genes are given as human symbols even where the study used another organism, and not in the table's order.

Column: 1479-5876-5-46.nxml--Gene_Symbol
Caption: RNA levels of cytotoxic effector molecules, like the granzymes B and M, TRAIL and defensin-α**1**  Genes involved in NK cell function with significantly higher expression in IFN-DC in comparison to IL-4/TNF-DC (q-value <5%)IL7RTRAILDEFA1GZMBGZMMKLRF1LAG3LTBGZMANKG7CD2NCR2IL2RBIL12RB2KLRC3NCR1NK1KIR3DL2KLRA1IL12RB1KIR2DS1CD96FasLCD49bCXCR3KIR2DL1CD56KLRK1IFNGIL15RAKIR2DS3KLRG1
Genes (28): CD2 CD96 CXCR3 DEFA1 GZMA GZMB GZMM IFNG IL12RB1 IL12RB2 IL15RA IL2RB IL7R KIR2DL1 KIR2DS1 KIR2DS3 KIR3DL2 KLRC3 KLRF1 KLRG1 KLRK1 LAG3 LTB NCAM1 NCR1 NCR2 NKG7 TNFSF10

Column: 1479-5876-5-46-S3.doc-0-Additional_file_3_Complete_list_of_genes_higher_expressed_in_IL-4_TNF-DC_with_a_fold_change_2_and_a_q-value_5_in_comparison_to_IFN-DC_1
Caption: for each culture condition were examined. We found 689 genes from a total of 879**3**  Additional file 3Complete list of genes higher expressed in IL-4/TNF-DC with a fold change > 2 and a q-value < 5 % in comparison to IFN-DC. The table includes the Affymetrix number, symbol and name of the 558 genes that are higher expressed in IL-4/TNF-DC and the corresponding fold change and q-value for each gene as determined by the SAM algorithm  Click here for file
Genes (526): A2M ABCC3 ACAA2 ACADM ACADVL ACLY ACO1 ACO2 ACOT7 ACSL3 ACSL4 ACTN1 ADA2 ADAM9 ADD3 ADM AFF1 AHCY AHCYL1 AK3 AKAP11 AKR1B1 ALAS1 ALDH1A2 ALDH9A1 ALOX15 ALOX5 AMPD2 AMPD3 ANPEP ANXA1 AOAH AP2M1 AP3S1 APP AQP3 ARCN1 ARF3 ARL5A ARL6IP5 ASAP2 ATP1B1 ATP5F1A ATP5F1B ATP5MC2 ATP5MC3 ATP5MG ATP5MJ ATP5PF ATP5PO ATP6AP2 ATP6V1A ATP6V1B2 ATR ATXN1 AZIN1 BCL6 BDH2 BHLHE40 BTBD1 BTF3 BTG2 C1QA C3 CA2 CALU CAMLG CAMP CANX CAPN7 CAPZB CAST CAT CCDC6 CCL22 CCL23 CCL4 CCL5 CCND2 CCNG1 CCNG2 CCNH CCNI CCT4 CD209 CD4 CD44 CD52 CD93 CD99 CDA CDK2AP1 CEBPA CELF1 CHN2 CHST6 CIB1 CKLF CLIC4 CLK1 CLNS1A CLTC CMPK1 CNOT8 COPS2 COX15 COX4I1 COX5B COX6C COX7A2L COX7B COX7C CPD CPQ CREBL2 CRH CRIP1 CSDE1 CSF1 CSF1R CSNK2B CST3 CSTA CSTB CTNNAL1 CYB5R1 CYCS CYP27B1 CYP51A1 CYTIP DCSTAMP DDT DDX3Y DECR1 DHCR24 DHCR7 DIAPH1 DIAPH2 DLD DNAJA2 DPYD DPYSL2 DSTN ECHS1 EEF1B2 EEF2 EGR1 EGR2 EIF1B EIF2S2 EIF3C EIF3E EIF3F EIF3H EIF3M EIF4A2 EIF4B ELOVL5 ENC1 ERG28 ERO1A ETHE1 EZR F13A1 F8 FABP4 FADS1 FADS2 FBP1 FBXW2 FCAR FCER2 FCGR2B FDFT1 FLNA FOS G0S2 G3BP2 GABARAPL2 GALNT1 GALNT7 GATD3 GATM GBE1 GBP2 GFPT1 GHITM GLUD1 GLUD2 GMPR2 GNG10 GNS GOLGA5 GOLGA7 GOT1 GOT2 GPX3 GUSB GYG1 H2AZ2 HADHA HADHB HBP1 HBS1L HCAR3 HILPDA HK3 HMG20B HMGCR HOMER2 HS2ST1 HSD11B1 HSD17B12 HSPA9 HSPD1 HSPH1 HTATIP2 IARS1 ICAM1 ID2 IDH3A IDI1 IDS IFNGR2 IGBP1 IGF2BP2 IL10RA IL1R1 IL27RA IMMT IMPDH2 INHBA INSIG1 IPO7 IRF8 ITGA5 ITGAE ITGAM ITGAX ITGB1BP1 ITGB2 ITPR1 IVNS1ABP JUNB KCMF1 KCNN4 KLF10 KLF4 KPNA2 KTN1 LCP1 LDHB LIMS1 LIPA LITAF LPL LY75 LYPLA1 MAFF MAN2A1 MAN2B1 MAOA MAOB MAP2K6 MAP3K7 MAPK1 MCL1 MDH1 MDH2 MFHAS1 MGST3 MIF MITF MKRN1 MMD MMP12 MORF4L2 MPC1 MRPL3 MRPS6 MS4A4A MSMO1 MT1H MT1X MT2A MTCH1 MXI1 MYOF NACA NAGPA NAP1L1 NARS1 NDP NDRG1 NDUFA10 NDUFA2 NDUFB5 NDUFS1 NDUFS3 NDUFS5 NDUFS8 NDUFV1 NFIL3 NFKBIA NIBAN1 NIPSNAP2 NMD3 NME2 NNT NOP53 NUDT4 OAT OXA1L P4HA1 PABPC1 PABPC3 PABPC4 PACSIN2 PAPSS1 PAPSS2 PCCB PCSK5 PDCD4 PDGFC PDHA1 PDHB PDHX PDLIM4 PEA15 PEX19 PFDN5 PFKP PGAM1 PGM1 PHB2 PICALM PIGF PIK3CB PLTP POLE3 PPA2 PPIC PPM1B PPP1CC PPP3CA PPT1 PRCP PRDX2 PRDX3 PRDX6 PRKAR1A PRKAR2B PRKCA PRKD3 PRKRA PRNP PSTPIP2 PTDSS1 PTGS1 PTPRE PTPRO PYGL QPCT QPRT QSOX1 RAB5A RABGAP1 RAC2 RACK1 RALBP1 RAP1A RAP1GDS1 RBM39 RBPJ RCAN1 RHOB RIOK3 RNASET2 RPL10A RPL12 RPL13 RPL13A RPL14 RPL15 RPL17 RPL18 RPL18A RPL21 RPL22 RPL23 RPL24 RPL27 RPL29 RPL32 RPL34 RPL35 RPL36A RPL4 RPL5 RPL7 RPL7A RPL8 RPL9 RPLP2 RPS10 RPS11 RPS13 RPS15A RPS16 RPS17 RPS18 RPS21 RPS24 RPS25 RPS27A RPS28 RPS29 RPS3 RPS3A RPS4X RPS4Y1 RPS5 RPS6 RPS7 RPS8 RPS9 RRAGD RTN3 S100A4 SC5D SCARF1 SCD SCP2 SCPEP1 SDHD SEC11A SEL1L SERINC3 SERPINE1 SGPL1 SLC16A1 SLC16A3 SLC16A6 SLC20A1 SLC25A3 SLC25A5 SLC29A1 SLC2A3 SLC2A6 SLC30A9 SLC39A8 SLC4A7 SNRPN SNX4 SNX5 SOX4 SPARC SPINT2 SPP1 SPTAN1 SQLE SRPK2 SRPRA SRRM1 SRSF11 SRSF7 ST13 ST6GAL1 ST7 STK24 SUCLA2 SUCLG1 TACSTD2 TAGLN2 TAPBP TAX1BP3 TBXAS1 TGFBI THBD TIMM17A TIMP1 TJP2 TM6SF1 TMBIM6 TMED3 TNFAIP3 TNFAIP8 TNFRSF21 TNIP1 TNS1 TOMM20 TOMM7 TREM1 TRIB1 TRIM8 TSC22D1 TSPAN3 TTC3 TUBA1A TUBB TUFM UBL3 UCP2 UGP2 UQCR10 UQCR11 UQCRC1 UQCRC2 UQCRFS1 UQCRH USO1 USP3 VAMP3 VAMP7 VCL VDAC1 VEGFA WARS1 WNT5A WSB2 YBX3 YWHAQ ZBTB11 ZFP36L1 ZMYM2 ZNF217
